Source: Rummagene, which extracts columns of genes from supplementary tables. Genes are given as human symbols even where the study used another organism, and not in the table's order.

Genes (31): THBS1 TNFRSF9 LCK KLRK1 CD40 NAMPT TNF TNFSF12 PTPRC FASLG ENTPD1 PVR ALCAM PDCD1LG2 THY1 CD6 FLT3 CRYGC FN1 APP CD80 CD96 PECAM1 CD86 SPP1 SEMA3F IL16 CD274 CD226 MIF SELPLG
Column: 41598_2025_32785_MOESM4_ESM.xlsx-Control-pathway_name

Genes (20): CD6 ALCAM PDCD1LG2 TNFRSF9 NAMPT CRYGC CD274 CD86 SPP1 LCK THY1 APP THBS1 FN1 IL16 TNFSF12 SEMA3F TNF MIF SELPLG
Column: 41598_2025_32785_MOESM4_ESM.xlsx-Anti_Ccr8-pathway_name

Genes (32): FN1 CRYGC CD86 LCK TNF CD96 KLRK1 SPP1 ENTPD1 SEMA3F CD48 PVR PTPRC THBS1 SELPLG MIF PECAM1 THY1 FLT3 CD6 PDCD1LG2 TNFSF12 APP CD274 TNFRSF9 IL16 FASLG CD226 CD80 NAMPT ALCAM F11R
Column: 41598_2025_32785_MOESM4_ESM.xlsx-KO_Ccr8-pathway_name

Paper: PMC12827277
